Paper: PMC7447311
Gene lists read by software from the paper's tables and supplementary files (Rummagene). Names were converted to human gene symbols, whatever the organism studied; row order is not kept.

Column: Supplementary_Data2.xlsx-Different_Gene-Unnamed_1
Caption: For targeted next-generation sequencing (NGS), our Heme Malignancy Evaluation and Infectious Disease panel (HeME-ID; **Table SI**)
Genes (623): PGK1, NRK, ATP6V0D2, TACC3, CA9, ABHD5, E2F8, ELP1, RAN, ARRDC3, KIAA0408, NFIX, TASOR, BIN3, RORA, TTLL11, CST1, OAS2, CELF2, SLC4A4, CDKN1A, BIRC5, CGNL1, DZIP1, CALM3, ZNF681, YOD1, CALB2, FKBP4, SPOCK3, PTGER4, COX15, FOXO1, ENAH, RIOX1, EIF5A2, SELENOT, EPHA4, PDE12, CNEP1R1, ATP7B, KRTAP2-3, PMS1, PPP6C, CLVS1, TCFL5, INSC, VSNL1, LYPLAL1, CDK14, ABCC3, ZNF804A, TNFSF15, IGF2BP3, GPR87, TPP1, ANGPTL4, ACVR2B, IMPDH1, ARL4A, TCN1, FAM89A, IRS2, RFC5, PRSS2, ACTBL2, EGLN3, TSPYL4, FOXQ1, QKI, KLHL42, TMEM64, SERP1, TMX3, DIPK1A, ZC3HAV1L, TNFSF10, POFUT4, DMBT1, AFF4, UBE2N, ALG5, TLR2, NAF1, DDIT4, SPATA2, SERPINI1, DAZAP2, CDS2, FAT3, LDAF1, YPEL3, SLC36A1, MATCAP2, CELF1, KCTD20, CHMP7, CCDC59, BRWD1, H2BC11, PGF, SPATS2L, SELPLG, IL1RAP, NRG1, CCL28, SOX21, CEP57L1, LBH, ALG9, IER3IP1, CCNG2, SLC40A1, ATP5MC3, BNIP3L, SHROOM3, BIRC3, RCSD1, QTGAL, ADAM17, FCHO2, AKR1C1, ASPH, GLRX, GGTLC2, CSF1, USF3, PDK1, SLC16A4, RGS7, GRB10, RUMY4, PAFAH2, SWT1, BEND6, RNF141, STX3, BDNF, MAP3K20, PLLP, CCPG1, RGS4, TFRC, SATB1, CAVIN2, LTB4R, NANOS1, FAM216A, STC1, DDX31, CDC37L1, KLF9, RAB5A, MTOR, ZNF25, TLR4, FGFR1, PER3, TKT, GOLM2, GCNT2, PPP1R3B, ZDHHC12, ADIPOR2, SCD, ARRDC4, NSD3, YPEL2, LMNB1, FAT4, NFIA, RAP1B, PRSS3, THBD, PRKAA2, SPC25, SPTBN1, GASK1B, RUMY3, CD163L1, DHFR2, PECAM1, SMAD7, PDLIM4, BNIP3, NEURL1B, GAREM1, RNF38, SLC25A35, UGCG, KIFC1, PFKFB2, PRSS1, HS3ST1, RDM1, CDKN2D, ITGA10, GDPD1, AK5, PHF20L1, ZBTB1, RCC1, SLC2A14, PGAP6, CNTRL, SPCS1, RAD51B, ID4, RRAGD, DBF4B, PCIF1, TROAP, HIVEP1, CCND2, RBM15B, TMEM106B, SPNS2, BHLHE40, LRP10, CLTCL1, RNASEH2A, S100PBP, PPARA, R3HDM4, TMCC3, LIFR, PPP2R2D, ATP7A, DOCK9, PKIA, ARHGAP12, TRIB1, PDCD7, TRIP13, NAP1L3, GPRASP2, EEF1A1, ADAM8, RNF13, CDKN1C, ARHGDIB, PAPPA, GGTLC1, MAGEC1, AMIGO2, RNF128, LONRF1, AK2, IL11, MEGF8, ABHD4, LSM8, DSC2, JAGN1, NEGR1, TSPYL5, EPB41L5, PKIB, GUCY1B1, BIRC2, RHOBTB1, PARD6B, HMMR, ZFAND4, XXYLT1, DAAM1, CSNK2A2, ATPAF1, GGT1, PCMTD1, CD58, HMGA2, PAIP1, ARL2BP, PRSS23, NALCN, TXNIP, PSMC2, HIVEP2, CHMP2B, ZCCHC10, NDRG1, TMEM170A, KLHL24, REEP3, NR3C2, DDX5, COL5A1, BAZ2A, RAB37, PLAGL2, CAV2, LAMTOR4, CAMLG, NUCB2, SACK1D, TFPI2, SLC46A1, NAPEPLD, VLDLR, PLEKHB2, SPAG4, WFDC3, ABI3BP, TCF4, GANAB, RGP1, CEBPD, GRAMD1B, WASF3, ARTN, RALB, SLA, LY75, DNAJC6, KDM3A, ADAMTS9, MRFAP1L1, TET1, LOC102724428, SEC14L2, SLC14A1, ANKRA2, PRPF19, NPR3, FZD8, CAMKK2, GPC6, PRELID2, PPP2R1B, E2F6, ANXA4, LCORL, TMTC3, FMNL2, TPK1, ABCD3, KLF7, GTF2H3, NAA30, NREP, ACAD10, NAA15, SMARCE1, DLG1, TMEM38A, COL1A2, SHISA3, RECK, RPUSD4, ARHGAP5, VAMP4, NEK2, PPP2R5A, TMEM260, FLG, PI16, RBPMS2, ARL6, AFAP1, FRMD3, NUBPL, CDK2, CCNA1, SYNC, IFT122, RUMY2, AMMECR1, RAP1A, RCHY1, BMP2, CCL2, ADGRF4, CPM, PLAG1, APOL3, SCG5, RUMY1, VWA1, CFP, PAOX, EGFR, PIF1, C1orf115, ANKRD20A1, SPAG5, CENPE, PRC1, SLC25A25, BTF3L4, CTHRC1, TMEM167A, THBS3, FAM13A, MLX, MAPK9, SPOPL, FHL1, ARFGAP3, SERPINE2, C5orf15, MYBL1, GSKIP, SDC1, SEPTIN8, EDNRB, MT1X, PTX3, RPP40, HSPA2, PICALM, LOXL4, CYP1B1, TBXAS1, USP31, DYRK2, MAML3, KRIT1, BCL6, CALM2, ITGAV, IL18, AKAP1, HACD3, AMPD3, KISS1, TET3, HIF1AN, FRMD4A, SPCS3, MED28, LOC102724197, TRUB1, EGF, ISCA1, HDAC9, MANBA, COPS8, HIC2, CEP78, CRADD, PKD2, PNPLA4, ZNF706, DPP4, ARHGAP19, GPRC5A, DEF6, USP2, VNN1, KIF20A, COL8A1, CREBRF, FBXL13, TXK, EXPH5, P4HA1, CIT, NHLRC3, ZNF614, COQ4, DENND4C, SIK1, NUDT12, BAZ2B, ZNRF2, LAMC1, CNOT4, NAA38, SPINK1, ITGB8, RCE1, PLK1, GSN, HAS3, SCARB2, CASP1, ARSJ, MAPK6, AP1M2, LOX, CISD1, PSPC1, AKT1, MAL2, CST2, NXT2, ORAI3, MIGA1, ELOVL6, MTCL3, GYG2, SEMA3B, SNX16, CDKN2C, PROS1, FKBP5, ITGA5, CABYR, WSB2, EIF2S1, PAQR5, FAM162A, SLC2A3, TMEM171, FAM43A, TAGLN, HNRNPUL2, PFKFB4, NRROS, ID1, CDCA7L, ARMCX5-GPRASP2, TNIK, TRIM59, PTGS1, MZT1, ERP44, C6orf47, ST3GAL1, BHLHE41, LETM1, TBL1XR1, LURAP1L, TRIM26, EDEM1, KIF23, TM4SF19, SP100, MRPL4, RUNDC3B, CREB5, ENTPD7, AK4, GPR137B, ADGRF5, PTPN21, RACGAP1, TMEM65, TNFAIP3, KIF7, ADPGK, FNIP2, EGR2, GFPT2, KRTAP12-2, ALDOC, KDM7A, MANSC1, TLCD4, DNAAF4, ID3, PEX19, HSD11B1, PITPNA, USP13, GNA15, PPARGC1A, MR1, KIF14, MAP2K5, NOL4L, KRTAP12-1, METTL9, ITGB1BP1, TNFSF4, LOXL2, SLC25A30, MSRB3, DIPK2A, ACKR3, RASD1, PAFAH1B1, CD276, AKR1C2, TDG, BANK1, KIF22, CDC25C, KLRC3, MRPL33, GATA2, TGFBI, HCCS, MORN4, RNASEL, SIX1, GTF2H5, MNAT1, PIMREG, MCM6, EMP1, DEDD, CLIC5, SERPIND1, LEPR, CREBL2, LXN, CSF2, OAS3, CD274, ZNF175, CLIP4, TMEM54, GGTLC3, COX7B2, TIPE1, VEGFA, ABL2, TESMIN, CTSD, GNPDA2, RAB8B, PCDH7, AKIRIN2, TRMT2B, HBP1, CDCA3, ANO7, PRDM4, STMN1, PTPRR, PLAT
